Gene lists read by software from the paper's tables and supplementary files (Rummagene). Names were converted to human gene symbols, whatever the organism studied; row order is not kept.

Genes (5): CD22, CD4, CD7, FLT3, IL3RA
Column: main.nxml--Unnamed_2
Caption: Children's Oncology Group (COG) B-ALL flow panels and EuroFlow acute leukemia orientation panel (see **table 1**)  Flow cytometry antibody panelsCD20CD8HLADRCD19CD34

Genes (6): CD200, CD33, CD34, CD5, FCGR1A, NCAM1
Column: main.nxml--Unnamed_5
Caption: Children's Oncology Group (COG) B-ALL flow panels and EuroFlow acute leukemia orientation panel (see **table 1**)  Flow cytometry antibody panelsCD20CD8HLADRCD19CD34

Paper: PMC9133756
